Paper: PMC11722118
Source: Rummagene, which extracts columns of genes from supplementary tables. Genes are given as human symbols even where the study used another organism, and not in the table's order.

Column: mmc1.pdf-4-Gene; mmc5.pdf-67-Gene
Genes (7): ACTB, CCL3L3, CD300A, CCL3, CCL3L1, GAPDH, CCL4

Column: mmc1.pdf-5-Target_antigen; mmc5.pdf-68-Target_antigen
Genes (17): TNFRSF8, CD14, CD68, MPO, CD69, CD27, PDLIM7, FOXP3, IDO1, CD8A, CD4, PAX5, CD38, LAG3, ICOS, ENTPD1, CD163

Column: mmc3.xlsx-Table_S2-Gene
Genes (1489): ATP5MC1, ZBTB39, HLA-DQB1, PIERCE1, ZDHHC13, SAMSN1, MGLL, SLC25A5, CLIC1, TSC22D1, KRAS, HROB, GFUS, ZNF236, QRSL1, DHX40, PTGES3, PHF10, MZT1, CTDNEP1, MAGOHB, OR2W3, THAP10, LAMTOR2, GBP1, CT45A8, LRRC43, KPNA3, MSANTD3-TMEFF1, WSB2, ZMPSTE24, CD80, KAZN, GMNN, FNDC3B, CD163, EEF1E1, CREB5, CFAP298, USP3, SLC16A7, CSF2, VNN1, ELP6, RAB4A, GALNT12, DENND2D, ZHX1-C8orf76, ZNF670, ADGRG2, CT45A3, NAV1, PIGC, BMPR2, PTPMT1, MACIR, RP2, SARNP, COQ2, APOA4, SLC2A14, ZBTB32, ECI2, MLEC, VASP, POLR2G, RAI1, CENPE, CTTNBP2NL, ALDOC, LTBP1, NQO2, PPP1R26, GBE1, CHEK2, OR5H2, NONO, THYN1, PSMD12, PUS7, HNRNPH1, TBC1D2B, BHLHE40, PLEKHH1, EXOSC6, GYPC, LCE1D, KIR3DL2, TUBGCP5, RPRD2, APOBEC3D, RHOG, RRAGD, UBXN7, MRPS17, NR2F2, ZNF385B, NAA10, GZMH, MAP3K20, CCNE1, CD274, RABGGTA, GPR65, LIMA1, CPNE8, TLR10, MIER3, ZNF382, CCDC66, KIF2C, GPSM3, MSTO1, RUNX3, LILRB1, ARL17B, ZZEF1, CR1, CHST15, HS3ST5, ESD, SPC25, IFFO2, POLD4, SELPLG, CDC25B, TIMP1, GADD45B, SLC27A2, PTPN13, SETD9, CXorf65, FBXL3, PTPN18, HERC5, SMARCC1, ADORA3, PDK3, HMG20A, ASAH2B, NSL1, RABIF, CD244, MX1, SF3A3, ARL6IP1, AQP11, BMP2K, RECK, PBK, KDM2B, SLC39A10, SLC25A33, ELP5, MPI, SKOR1, CCL3L3, CD46, AKAP1, IFIT3, ZNF107, TUBE1, TFG, DPP4, TET2, PARVB, ENAH, RAB33A, C4BPB, TMEM140, ZBTB7B, SORD, KLK1, GNG2, YEATS4, CTPS2, AP3D1, TNFRSF10D, RILPL2, ALKAL2, AAMDC, MARCKSL1, PIGW, DUSP5, C3, TBC1D31, BAG1, SLC29A3, NR3C1, REEP2, NME5, C9orf40, WDR36, SNRPD3, APOBEC3F, ZFP36L1, HEATR5B, FNBP1, RNASEH2B, CENPO, GGCT, GEMIN8, RGS1, PM20D2, RGS13, SMAP2, PIK3R6, ADPRM, GPHRB, PSMD9, CHRAC1, ANAPC7, BBOF1, SNX16, NTRK3, CHMP7, DUSP10, P2RY6, IKZF3, GUCY1B1, SAE1, CD22, TBC1D15, ADPRH, BTLA, ZNF680, MAP3K8, MPHOSPH6, STX7, POP7, PARP1, PIAS2, DTX1, CIART, LEF1, NT5C3B, LCP2, GRK5, RPGR, SS18, ANXA6, RAPGEF2, POLR1C, MSANTD3, ACTR3, STAMBP, CBX6, GNB4, LAGE3, ATP1B3, MAP4K4, ITPR1, NUP62CL, SRSF1, CISD1, MMS22L, TGOLN2, MSRB1, CUL3, ZNG1E, CYRIB, CENPW, CHCHD3, USP15, HOMEZ, FAM133B, VPS36, UTP18, LSM2, HENMT1, RHOC, PLXNC1, SCML2, DSE, NBPF10, P4HA1, ASZ1, IRF1, UNG, ZNF852, RBPJ, HIPK2, STX11, ZNF814, PRR5, MSH6, GDI2, CDK1, ENOSF1, EGR2, VRK1, TRIM37, STPG1, SLC36A4, DRG1, TSPAN8, RPSA, CEMIP, LAMP3, NUDT5, MAGEE1, CAPN3, SAT1, SRGAP1, TSHR, CHST12, ITGB2, TNFSF13B, CT45A5, BCHE, RSBN1L, KCND2, LIN7B, CPQ, PRTFDC1, CELF2, DDX46, RAVER2, EHD3, PKIA, SEMA7A, TRAPPC1, STAP1, MOSPD1, SERPINI1, TNFAIP8, TMTC1, RASA1, KPNA2, SLC4A7, PRKAR1A, PPP1R2, CENPI, CCNB1, S100A6, NUDT7, RASL10B, MIEN1, HYPK, TMEM209, ERV3-1, SUB1, CFAP119, RRP15, NAA50, GATAD1, PAPSS1, ABCA13, LPIN1, CNNM4, AGPAT5, SH3BP2, CSPP1, ORC5, SLFN12, ANAPC4, MEF2C, EZR, UBE2A, SEH1L, RUBCN, UBA7, TSPAN13, POLR2F, WNT10A, MBOAT1, PDHX, STEAP1, IFIT2, KCNQ5, VAMP5, WASF1, N4BP1, TRIP13, GLRA3, TFEB, STIM2, MCTP1, EMC8, NPR2, ARPC2, PLEK, GPHN, GINS2, BATF3, DSCC1, SH3RF1, DESI2, EIF4A2, MBD4, ZC3H12A, PPP3CC, ATAD5, PRLR, HSD17B6, PNMA1, ZMIZ1, BRCA1, BTD, ZC4H2, FAS, JARID2, FCMR, RAB38, HIF1A, GNAQ, NFYB, SNX25, MTNAP1, KIR3DL1, IARS2, ZNF705A, USP18, NDUFB9, ZNF28, HERC6, KLHL23, UBD, CALCOCO2, CT45A10, CHEK1, NFKBIA, INO80D, DNAJC2, STAT4, GET1, NSDHL, SRGN, NUDT4B, THOC2, TMSB15A, SPATA6, CEP95, FBXO22, SETSIP, NMT2, POR, SH3KBP1, CD82, S1PR1, IFT52, CNN2, TUBGCP3, DNAJB2, KIF11, FAF1, GNGT2, GTF2I, ZEB1, POLR3B, ATF3, TEC, OAS1, PDK2, SERPINF2, E2F1, HDAC1, CDK5R1, NUP160, APOBEC3G, COQ6, NABP1, TSPAN33, AAGAB, XPO1, BRCA2, ZWILCH, HEBP2, TSPAN12, GRHPR, GBP2, FAM174B, REXO2, OSBPL8, CLDND1, KLF12, B4GALT6, SNAP23, H4C3, TBX21, SMC2, CCNG2, PIK3R5, BTN3A2, AHRR, MCTS1, PPT1, MOK, ATP6V1G2, MCM6, KLRC3, MRPS23, SRSF3, SMURF2, GCH1, ISG15, TM7SF2, ZDHHC23, TFB2M, B2M, BDH2, SIDT1, MT1F, CT45A2, TNFAIP3, GPR158, PTDSS1, CD1C, TXNDC12, USP12, MS4A1, CXCR5, ZWINT, HMSD, DDAH1, LRRC37A3, ELOVL7, CTNND1, ARL16, CDADC1, BRF1, GPR174, RCN2, TAF5L, BACH2, ZBTB5, RTKN2, USP9X, FKBP14, PRKCB, AKR1A1, EIF4A1, CTDP1, DNAJB4, HDLBP, FAM3B, DNAJC9, DEXI, FANCD2, BCAP29, INPP5J, ZNF846, COG2, DCAF13, SYPL1, LRRC28, CREB3L2, REV1, VAMP2, ARHGAP21, CBX3, NUMB, CORO2A, ULK4, EPSTI1, HSDL1, HMGXB4, EXTL2, ZNF730, FCRL2, EVL, SNX4, TMOD1, CMTM8, WASHC5, ORC6, RAC2, ZNF75A, GOLIM4, FSD1L, PRELID3A, SGK3, AMPD3, ACAP1, SLC12A6, ZHX2, IRAK3, RMND1, ALG6, SERPINF1, HEBP1, GNPNAT1, GAR1, CLINT1, KRABD4, B3GALT4, ZNF91, SNTA1, GRAP2, DUSP16, CCDC34, GAS2, INA, GNLY, ABLIM1, RPP40, SAAL1, CR1L, MEGF11, STARD4, KHNYN, WDR35, ACP6, MBD5, ZNF281, IFIT5, GSDMB, H2AC13, OAS2, SPRTN, NDUFA10, MACF1, LMO2, IMMP1L, TDO2, ZNF117, DHX58, CCL4, GPR137, CREG1, IFI6, ZNF253, LGALS1, PAFAH1B1, FBXO43, POLR2I, TTC9, CUX1, MS4A4A, APOBEC3B, CDC42EP3, POLDIP3, IFIH1, LAPTM5, CASP10, POLR3K, PLAC8L1, MAST3, DPY19L4, CCDC50, CDC6, KIF14, ULBP3, RPL39, HSPA2, RBBP7, PRPS1, PRELID2, LGALS3, CD72, CCL3L1, OARD1, COBLL1, CEP70, MIX23, SASS6, FAM78B, UST, ERCC8, SIAH2, DAPK1, HDDC2, ZNF268, OR2T11, SCIMP, H2AC16, LGMN, RAB5IF, BPNT2, ZNF101, SLC12A2, DCAF7, BEST3, PLXNB2, CHAC2, UROS, SPART, APOBEC3C, PHLDA1, ERICH2, DHX8, TRIM22, PRKAR1B, SRP9, IFT56, CD24, NT5C2, CHRNA5, FCGR2A, CT45A7, TRAF1, NAAA, U2AF1, IGLL1, FOSL1, GOLGA8K, GIT1, XYLB, SYK, NISCH, PECR, SWSAP1, RAD51B, MAP3K4, PRADC1, FN3KRP, TAF4B, CD200, GNPDA2, MELK, CCDC112, HADHB, GOLGA7, TMEFF1, ZNF713, AGFG2, CD38, CEND1, IFITM1, CT45A9, RDX, SRRM2, LSAMP, CDKN2A, H2AC12, SP110, STARD10, DRAM2, STRAP, MAPDA, KLHL7, IL2RG, FANCF, ZNF391, PAQR3, CETN2, KIF18B, GMDS, CSNK1E, CD300A, NUDT2, ZNF791, EVI2B, MMEL1, ZNF891, MYBL1, RALGPS2, OIP5, CCDC88A, MAPKAPK2, TMEM65, POPDC2, SAP30, NEK3, CSRP1, MCM10, IKZF1, PTK2B, COIL, DMXL2, HHAT, HPSE2, SIRT1, ACSM3, PARM1, UNC119, RUBCNL, CD53, SCARB1, MVB12B, SAC3D1, DCPH1, NAA15, PLD1, UPRT, HNRNPA2B1, PGRMC1, MR1, ZNF681, SPCS1, SENP3, RPSA2, PHF20L1, DDIAS, RIOK2, C1QBP, PHF14, BRIX1, LMAN2L, SLC25A32, RAB29, SMS, NFIA, PRPSAP1, PPP1R14B, MEST, CDK17, AFF3, MGST1, MRPL36, ATXN1, ST3GAL6, STAT1, PAICS, CSF1, AFMID, ACAA2, ZNF827, ARHGAP31, TP53, KCNH2, RMI1, TNFSF4, TTC23, RNF144B, PLPP3, MYL9, GOSR2, TBC1D7, RHPN2, GTSF1, PAPOLG, BST2, GBP4, DENND3, MRPL27, CLK3, ZNF490, OR5H6, TOP2A, GALNT10, KCNN3, GLIPR2, TMEM91, SIGLEC1, COPRS, MDFIC, API5, MACC1, PRKCH, BACC1, CLSPN, E2F2, THEMIS2, PCED1A, RANBP10, STK17B, TRIM24, MYC, RAB13, VTA1, PATL2, TMEM17, GPX1, ALDH5A1, STARD3NL, SNED1, CYB561A3, ANKMY2, ZBTB14, FHOD3, ATP11B, NAT10, LIN7A, KRTCAP3, RRM1, EIF4A3, CUL7, RUNX1, FAM53C, XRCC2, GABARAPL1, TMSB15B, FAM234B, UFD1, PRDM15, IFNGR1, H3C11, FASTKD3, LILRA5, FANCB, SRD5A3, AIFM1, IL6ST, KHDC4, HECW2, TLR7, UTP15, HSF2, LYST, IRF2, ETNK2, MPEG1, DDX20, CCDC39, BNIP3, ATP6V1C1, DLGAP1, PLAGL1, ANXA4, CLGN, SHMT1, ZNF552, CECR2, LLPH, PNRC1, TRPV2, IFT22, NUP85, C1orf53, MUC19, TNIP1, RABGAP1L, PAK1, VPREB3, STK38, MYL12A, CCL3, SLC30A4, LACTB, BAIAP2L1, PCYOX1, HOXA1, CBX1, CPLANE1, GCSH, SEMA6A, OR5K4, CCNB2, KREMEN1, VKORC1L1, MIS18A, BCL11A, AFF1, ARID5B, SLFN5, APOBR, TOM1, SELL, RFC2, CPNE2, CD40, ABCD3, L3MBTL3, UBE2L6, TMIGD3, HMBOX1, ENPP2, GFPT1, SMIM29, COL19A1, USP44, GSTM2, TBC1D8B, IFITM2, N4BP2L2, HMGN1, ACTA2, CRYBA1, PCNX1, RFK, IFI44L, C8orf44-SGK3, RAD51, NUDT4, ZNF736, CUL4B, PAM, PLAAT2, SHOX2, GINS1, NAMPT, ZDHHC2, VASH2, PARP6, CBX2, CR2, ABHD17C, SLC38A6, BLM, SF3B3, DOP1A, HGH1, RIF1, ASB7, FAM111B, EZH2, ZFAND3, PRDM2, CEP135, KRTAP5-2, CEP76, IPCEF1, TTC24, SGO1, SCUBE3, POLR3C, KIF18A, PPHLN1, SOD1, SLC39A4, PDSS1, CFLAR, PSAP, CCL5, EFTUD2, MND1, KANSL2, FBXO15, MAST4, TSPAN31, ATP8A1, MAP3K13, MS4A12, MYO1G, KLHL6, LRRC8C, SYNPO, YWHAE, FAM53B, LHPP, PACRGL, SFT2D1, RORA, REC8, NENF, NSF, CD70, FILIP1, CASP2, IL3RA, PPP2R5D, OASL, SLC9A9, SPIN1, ITM2A, EGR1, FIRRM, PDCD6, NEK6, CHD2, CUZD1, KLRC2, LRR1, CLPTM1L, MT1A, STEEP1, DNAAF5, TMSB10, SRSF2, ANKRD40, KNSTRN, HLA-F, ARL6IP5, DST, AKAP7, CIP2A, CCR7, SNX11, CDC7, IFI44, PTEN, FABP5, CACYBP, PPP1R16A, NCOR1, NR3C2, STRC, KATNAL2, GPHRA, OR2T35, APOA1, FOXP1, ZNF556, ACACB, BMP7, TACC3, DLG1, RBL1, SACK1D, UBE3B, TPM4, WEE1, SKAP1, RGS7, ZDHHC11, SLCO5A1, KIF15, MAPK14, HMGN2, RNGTT, GTSE1, SPHK2, ERCC4, CCND2, MLLT3, HOMER2, OR56B1, IMPACT, SLC15A4, CD48, PRF1, ZNF695, OR2T3, TYK2, HVCN1, EIF2AK2, ZNF69, SMARCE1, MFSD6, RHOT1, HIGD1C, IL18R1, RABEP1, MAPK8, TMEM120A, IFNG, IL15, SUPT4H1, DDB2, PARP15, RNASE6, SMCO4, POLE2, IKBKG, MKNK1, SDHB, MYBL2, CHMP5, APLP2, ZBTB46, PLS3, CD3D, E2F8, EOGT, SH3BGRL, SCAMP1, TNFSF10, POLR1F, CCNJ, HOXA5, BZW2, ARFGEF1, PLSCR2, OR6B2, WIPI1, ZNF318, PACC1, ATP2C1, MRPL15, MYCBP2, ATP2B1, ROBO1, ATRNL1, WARS1, RASSF2, WWTR1, TCF4, USP1, PREX1, DHFR, NPIPB11, PARD3, SMG1, RIN3, MBTD1, HIVEP2, CEP112, GLI3, ZNF135, TRAPPC2L, PTP4A3, MACROH2A1, NAA35, C19orf47, FILIP1L, MAP2K1, BBS7, IGF1R, SWAP70, ARL17A, TERF1, CNN3, NUCB2, VCPIP1, DNAJC10, NEK2, PHC3, CXCL10, KSR1, DGAT1, SP140, ENPP1, BCL6, SPRY1, OAT, CCT5, JAK2, KIR2DL3, IPO7, ALOX5, RNASEK, SULT2B1, DGLUCY, FSAF1, DNASE1L3, GADD45GIP1, TDRD7, WDCP, BRIP1, SORL1, AFTPH, CCND3, PANK1, DNAL1, ATG4D, EIF2S2, CCL8, HNRNPDL, AAMP, TXNDC5, PLK1, ELL3, RAB11FIP1, GLRX2, CABLES1, CHAMP1, HLA-DQA1, ABL2, ALG8, POLD3, PLPP5, NEUROG2, ZCCHC4, GNA13, SLAIN2, ZNF75D, CHP1, PRKAA1, GMPPA, EIF5A, H3C13, CDKL5, RBMS1, CASP4, DCAF12, NDUFV3, DAZAP2, SAP30BP, ENTPD1, IL12RB2, PSME2, MTBP, PLEKHF2, SNRNP25, OXA1L, SPAST, AOC1, IFITM3, HPF1, EVPL, LOXL1, USP34, NHSL2, KTI12, AGFG1, SPIB, PDE4A, IL7, LRRCC1, NDC1, GPR15, NMRK1, PHKA1, CALM3, EXOSC2, LY86, SCAF4, FAM217B, SLAMF7, POLA2, ZFP69B, ARHGAP18, ZNF350, ZNF492, SMC1B, GARRE1, WDR76, LIPH, HAT1, RBM8A, TM6SF1, KLRD1, FAM229B, DAXX, INCENP, HMGB1, TNFRSF9, ARFGAP3, MTCH2, HELLS, ERBB3, NELFA, ZNF256, MRE11, CDC45, KRTCAP2, ADCK2, HIF1AN, GLT8D1, NDUFAF2, SMKR1, TNFRSF10B, PIK3IP1, PSIP1, CAPN2, DROSHA, TIMM21, SMG6, DOCK8, BICD1, CT45A6, HSPB1, SLC7A11, WWOX, CSRP2, LPP, TMEM170A, RC3H1, PSMB9, PADI4, ASRGL1, LCN8, RALBP1, CFAP299, H2BC15, DCTD, BCL7A, TNIK, TMEM51, SPAG7, SSBP3, TMEM106A, PDE6G, ISCA1, GLRX, RFC3, DMKN, DOK2, NSUN7, PJVK, CTC1, RAB8B, FOCAD, RNFT1, STK39, MTFR2, LPCAT1, ELL2, SQLE, DAPL1, TEX30, LIN9, NOL11, DYNLL2, BAZ1B, HTRA2, CFAP54, SHC1, CCL4L2, ANKRD37, KIR2DL4, PLCB1, CD83, CEP126, POU2F2, FUNDC1, EPM2A, DESI1, THAP12, PSMB3, ITPKB, RTN2, ATP11C, WDR74, KIF20B, TPGS2, TSTD1, GLT1D1, KCNE1, APOC2, EPS8, EVI2A, ST14, PINLYP, CDON, UBE2T, ISG20L2, P2RX7, FAM20B, WDR82, FECH, ISG20, FBXO5, NFATC3, MSH2, MAD2L2, SYNCRIP, FTH1, FSCN1, MSC, RTN4IP1, DGKH, RBMS3, UCHL5, MAL, ST6GAL1, BCL2L10, RAD51AP1, TNFAIP6, DNTT, RDH10, TCF20, ZNF254, EIF5A2, CCL4L1, TADA2A, NABP2, BCL2L11, TMEM231, ZNF652, H2BC26, KANSL3, LPAR6, BTN3A1, TMEM260, TSACC, ITM2C, SSRP1, UBE2C, PARP14, FGD4, CCL22, MEF2A, TCEA2, SRSF12, EXOSC3, RPL39L, TUG1, ARSG, TAP1, INPP5D, ADGRE5, EEA1, RRP36, CHAF1B, CASP8AP2, CMPK2, KLHDC3, PRDM1, CCDC85B, SUZ12, MT1X, TRIM36, SLAMF1, SYNGR2, TMEM267, MOCS2, SAMD9L, ATF7IP2, ASPM, RPAP3, HLA-E, CD58, GDE1, TIMM22, ZXDA, STOX1, RCN1, VSIG4, RPIA, COQ10A, SLC25A19, PIP4K2A, H1-5, SGPP2, C17orf58, MBNL1, H3C3
